Paper: PMC11928595
Source: Rummagene, which extracts columns of genes from supplementary tables. Genes are given as human symbols even where the study used another organism, and not in the table's order.

Column: 41598_2024_84701_MOESM1_ESM.xlsx-Fig_1D-Unnamed_2
Genes (101): AKAP6 ANK2 ATP1A2 ATP2A1 ATP2A2 CACHD1 CACNA1A CACNA1B CACNA1C CACNA1D CACNA1E CACNA1F CACNA1G CACNA1H CACNA1I CACNA1S CACNA2D1 CACNA2D2 CACNA2D3 CACNA2D4 CACNB1 CACNB2 CACNB3 CACNB4 CACNG1 CACNG2 CACNG3 CACNG4 CACNG6 CACNG7 CACNG8 CALM1 CALM2 CALM3 CASQ1 CASQ2 CATSPER1 CATSPER2 CATSPER3 CATSPER4 CATSPERB CATSPERD CATSPERG CATSPERZ CCL3 CCR5 CHD7 DHRS7C DMD DOC2B FKBP1A FKBP1B GSTM2 GSTO1 HERPUD1 HRC HSPA2 MCU MCUB METTL21C MICU1 MICU2 MRLN NOS1 NOS1AP PDE4B PDE4D PKD1 PKD1L1 PKD2L1 PLN PRKACA PTPA RAB3GAP1 RIMS1 RIMS2 RIMS3 RIMS4 RYR1 RYR2 RYR3 SESTD1 SLC8A1 SMDT1 SRI STAC3 STX1B SYT1 SYT11 SYT17 SYT2 SYT4 SYT5 SYT7 SYT8 TMEM38A TMEM38B TRDN TRPC4 TRPC5 ZMPSTE24
